Paper: PMC11697545
Source: Rummagene, which extracts columns of genes from supplementary tables. Genes are given as human symbols even where the study used another organism, and not in the table's order.

Column: mmc1.pdf-1-Gene; mmc5.pdf-7-Gene
Genes (45): AGER CCR1 CCR2 CSF2RA CSF3R CXCR1 CXCR4 EGFR FLT1 FLT3 IGF1R IL6R ITGA1 ITGA10 ITGA11 ITGA2 ITGA2B ITGA3 ITGA4 ITGA5 ITGA6 ITGA7 ITGA8 ITGA9 ITGAD ITGAE ITGAL ITGAM ITGAV ITGAX ITGB1 ITGB2 ITGB3 ITGB4 ITGB5 ITGB6 ITGB7 ITGB8 KIT MET PDGFRA PDGFRB SELPLG TGFBR1 TNFRSF1A
